Paper: PMC12237534
Source: Rummagene, which extracts columns of genes from supplementary tables. Genes are given as human symbols even where the study used another organism, and not in the table's order.

Column: v1.xml-Table_1-Gene_Abbrev
Genes (10): NPFF GAPDH CD4 TRIM38 ADORA1 PTGER4 GHSR TRIM11 CCL25 TRIM21

Column: v1.xml-Table_2-Gene_Abbrev
Genes (18): UBE2C CDKN1B CCND1 AURKB CDC20 KLHL22 PLK1 CENPF TICRR COL1A1 PKMYT1 WNT10B NDC80 MIIP GEN1 COL27A1 TELO2 CAMK2A

Column: v1.xml-Table_3-Gene_Abbrev
Genes (10): HRH2 TIMELESS BRCA2 LMO1 TEF FAT2 PLK1 FAM177B BABAM2 PRIMPOL

Column: v1.xml-Table_4-Gene_Abbrev
Genes (10): TMEM170B MYEF2 SPRY1 ZPBP2 ABTB2 NOSTRIN TEX26 ARHGDIB DGKI ANKRD33B
